Paper: PMC11443209
Source: Rummagene, which extracts columns of genes from supplementary tables. Genes are given as human symbols even where the study used another organism, and not in the table's order.

Column: ccr-23-3461_supplementary_table_s1_suppst1.xlsx-S_TABLE_1-Region-specific_genes; ccr-23-3461_supplementary_table_s2_suppst2.xlsx-S_TABLE_2-SYMBOL
Genes (141): EPCAM, FAM162B, CALD1, HHIP, APC, WNT11, FZD9, MAPK10, CAMK2G, NOG, DES, RSPO1, PRICKLE1, RAC1, GSPT1, ARPC2, CTHRC1, RHOA, MNT, DVL3, RHOJ, WNT2B, RSPO2, TIE1, MYC, LYVE1, FOXF1, MYCT1, DKK1, WNT5B, MXD3, FZD4, IHH, PTPRB, AXIN1, RSPO3, FZD1, VWF, GLI2, FAP, AXIN2, GSK3B, MXI1, GPX3, CAV1, VEGFA, MXD4, MAX, LDB2, PTPRC, GLI1, CTNNB1, ENG, SPP1, PRKCZ, MCAM, MXD1, L1CAM, CDK6, PDGFRB, CD93, PTCH2, SERPINB2, GDF10, MLXIPL, FZD6, THBD, EMCN, CDH5, PRKCB, KDR, TBX2, PRICKLE2, PDPN, TBX18, TEK, SLC19A1, CDH1, GREM1, MYCN, CSNK1A1, SPARCL1, SFRP4, PECAM1, GSK3A, MGA, PDGFRA, FOXF2, ITGB3, NFATC4, LAMA2, LEF1, PDGFC, WNT5A, SF3B3, CPS1, MMP2, MSLN, ECSCR, VIM, DKK4, MLXIP, PTCH1, PTK2, MYCL, CDC42, PRKCD, PRKCA, EIF2S2, WNT10B, DVL1, CLEC14A, CDH7, TLN1, CAMK2A, ARPC3, PLCB3, GGT5, ADAMDEC1, NGFR, CALM3, ROBO4, WNT2, ADGRL4, ITGA8, DVL2, ITGB1, SFRP2, LGR5, CDON, GLI3, IGFBP7, FOXL1, TAGLN, S1PR1, MLX, POSTN, FRAT1, ESAM, ADGRF5, NOC4L

Column: ccr-23-3461_supplementary_figure_s3_suppsf3.pdf-0-RSPO1
Genes (5): S1PR1, ROBO4, FZD9, CDH5, SPARCL1

Column: ccr-23-3461_supplementary_figure_s5_suppsf5.pdf-0-SPP1
Genes (8): PDGFRA, NGFR, GGT5, ENG, MXD4, FZD9, PTPRC, LAMA2

Column: ccr-23-3461_supplementary_figure_s6_suppsf6.pdf-0-Unnamed_1
Genes (28): CDH5, RHOJ, ITGA8, S1PR1, PECAM1, LDB2, PLCB3, APC, SLC19A1, VEGFA, MXD3, MLXIPL, FOXF1, NOG, PRKCA, TBX2, MYCN, PTCH2, DVL3, ENG, GSK3B, MAX, WNT2B, AXIN1, FZD6, GLI3, DES, CAMK2A

Column: ccr-23-3461_supplementary_figure_s6_suppsf6.pdf-0-Conc_Conc
Genes (25): ROBO4, GSPT1, DKK1, PRKCB, AXIN2, LEF1, TBX18, ITGB3, MMP2, MYCT1, PTK2, PTPRC, CPS1, ECSCR, MCAM, FZD9, SERPINB2, NOC4L, CAMK2G, TLN1, EPCAM, WNT5A, FOXF2, ADGRF5, CDH7

Column: ccr-23-3461_supplementary_figure_s6_suppsf6.pdf-0-Conc_Conc_1
Genes (28): RSPO1, ADAMDEC1, MNT, CSNK1A1, KDR, NFATC4, EIF2S2, PRKCD, MGA, POSTN, FOXL1, TEK, CAV1, SPARCL1, SF3B3, HHIP, DKK4, CD93, GGT5, PDGFRA, LGR5, GDF10, GPX3, ESAM, WNT5B, CDK6, VIM, PTPRB

Column: ccr-23-3461_supplementary_figure_s6_suppsf6.pdf-0-Conc_5
Genes (28): FAM162B, ADGRL4, GLI1, CDON, DVL1, THBD, GREM1, RAC1, L1CAM, MLX, FZD1, CALM3, SFRP2, LYVE1, CTHRC1, MSLN, WNT10B, PRKCZ, PRICKLE1, SPP1, FRAT1, IGFBP7, CDC42, ARPC2, PDGFRB, NGFR, VWF, RSPO2

Column: ccr-23-3461_supplementary_figure_s6_suppsf6.pdf-0-Conc_9
Genes (22): TAGLN, SFRP4, PTCH1, IHH, EMCN, MLXIP, GLI2, CTNNB1, RHOA, PDGFC, ITGB1, DVL2, CDH1, WNT2, WNT11, GSK3A, PDPN, MAPK10, CALD1, CLEC14A, PRICKLE2, LAMA2
